Gene lists read by software from the paper's tables and supplementary files (Rummagene). Names were converted to human gene symbols, whatever the organism studied; row order is not kept.

Genes (6): EYS, CDH23, CC2D2A, IFT140, ERCC6, MTTP
Column: 40478_2023_1564_MOESM1_ESM.xlsx-Table_3-The_summary_of_SNV_in_RetNet_genes_with_allele_frequency_0_1_in_gnomAD_observed_in_Case_3_and_Case_4
Caption: Additional file 1: The summary of SNV in RetNet genes

Paper: PMC10152767
